Paper: PMC3257001
Gene lists read by software from the paper's tables and supplementary files (Rummagene). Names were converted to human gene symbols, whatever the organism studied; row order is not kept.

Column: 10.1258_phleb.2011.010088.nxml--CEAP_classification; 10.1258_phleb.2011.010088.nxml--CEAP
Caption: multivariate analysis demonstrated that the severity of CVI increased as the age increased (Table **2**)  CEAP classification versus ageC0C1C2C3C4C5C6
Genes (5): C2, C3, C4A, C5, C6
